Paper: PMC10807056
Gene lists read by software from the paper's tables and supplementary files (Rummagene). Names were converted to human gene symbols, whatever the organism studied; row order is not kept.

Column: 12920_2024_1803_MOESM1_ESM.docx-4-Housekeeping_Genes
Genes (8): NDUFA7 PRPH GABARAPL2 MYC CYB5A ACTG1 UQCRC1 MIF
